Gene lists read by software from the paper's tables and supplementary files (Rummagene). Names were converted to human gene symbols, whatever the organism studied; row order is not kept.

Genes (10): ATP5PF F10 F11 F12 F2 F3 F5 F7 F8 F9
Column: main.nxml--French_fries
Caption: different restaurants of French fries samples F-1 to F-16 were calculated and given in **Table 2**  Acrylamide content (μg/Kg) in French fries (F) branded biscuits (H) and bakery biscuits (A) samplesF1F2F3F4F5F6F7F8F9F10F11F12F13F14F15F16All sample (100 percent) showed a concentration above 500 μg per kg benchmark level

Paper: PMC8881641
